Paper: PMC11534336 (part 1 of 2)
Gene lists read by software from the paper's tables and supplementary files (Rummagene). Names were converted to human gene symbols, whatever the organism studied; row order is not kept.

Column: elife-95846-supp1.xlsx-TE_d_padj_0_05-Differential_translation_efficiency_in_eIF3dKD_only_significant_DTEGs_with_padjusted_0_05; elife-95846-supp1.xlsx-TE_d_padj_0_05-Unnamed_21
Genes (1965): KATNBL1 LMF2 ZNF860 BECN1 AGAP1 SLC26A11 TMED9 TMEM132A ATP1B3 MAEA PKP4 NEO1 ANKRD42 LATS1 DEPDC1 UGGT1 CDK12 PDIA5 KAT6A CEP85L CUL1 TSLIG3C FITM2 EIF5B CPD PDIA6 SLC29A1 SLC22A4 UBE2Q1 TAP1 MKNK1 RAB6A HDGFL3 YY2 CBX4 POLR3E ATP5F1B NARS2 EIF4G2 MAST2 EMC3 LYN SIX2 AFTPH PDCD6 TMEM59 METTL16 PLOD3 ATP6AP1 PLXNA2 MAN2B1 MRPS11 EXT2 SLC2A1 CUL5 B4GALT1 BCL9L CDS2 HIRA COL4A4 MESD UPP1 ATP2A2 MUC2 CSNK2A2 MGST3 PVR TFPT PPP1R21 ACTR2 CD151 SLC27A4 DAG1 ABCF3 MIOS MAN2A2 TSKU EPC2 AKAP10 ODC1 PUS1 BCR GRIPAP1 SIM2 SELENOI CDK17 MARK2 PHF10 FBN1 CANX CHST11 C5orf24 PPP3CB QARS1 CTSC SERINC3 PGBD1 LYPD3 GPR107 UBAP1 NHLRC3 CYP39A1 PRRC2B TMEM126A PERP MARK3 DESI2 EFR3A CNOT9 MR1 TMEM87A NOMO1 PTPRJ HIF1AN NUP210 NCK1 SLC38A5 SLC60A2 POGLUT1 BRD7 BRD1 ANAPC13 GM2A SIL1 SHLD3 BET1 SLC25A25 PPP5C MANBA SLC35A1 PIGG PLEKHF2 PHYH PIP5K1A SPAG7 RPS3 SIN3B TAPT1 AHNAK CNNM1 SETDB1 LSR DGCR2 PPM1A P3H1 ENPP1 TMPPE CLGN UBE2E1 G2E3 MIA3 LAMA5 PPP1R15A RAD23A TMEM43 POM121 METTL6 DDIAS TBL1X LEMD2 PAK1 GNAL CFAP97 EGLN1 FAM220A CBX5 CYBA CNOT8 WWC1 SIRT3 CEP55 DYRK2 MAP3K20 ZDHHC24 HHIPL2 TRAPPC8 PILRB PTPN12 EIF2AK1 SNX8 HBS1L NFKB1 CRADD PLA2G3 IGBP1 FEM1B SH3D19 BBX TGFBI TRAK2 MAGI1 FAM91A1 CNOT7 NCLN KDM1B TAPBP PLK4 RRBP1 TXLNA ARFGAP2 PCYOX1 RCN1 SUPT20H RANBP1 CSRNP2 NPNT SAT1 TBP RABAC1 POMT1 CCNA2 DCLK2 KAT5 DEK TBL1XR1 TIMM23 GDF15 SLPI MSI2 CGGBP1 INPP4A CREG1 SYNJ2 TANGO2 SCCPDH SLC38A2 CLPTM1 TBC1D16 TOGARAM1 KIF3B TBPL1 POLR2F PRKCA KMT5A SFT2D3 MUC16 EXOC5 GLG1 ESCO1 FBXO43 KCNK5 LEMD3 FXYD5 SLC52A2 BSG LIN54 PABPC4L LIPH SDF2L1 SETD7 MAP7 REEP4 BMP1 CARNMT1 MARCHF8 DHX32 EEFSEC SLC39A10 JOSD1 TCF12 MED13 RAB21 OS9 FOXF2 SEL1L ERP29 SRPRB RPGR MTF2 RPL11 SRPRA AVPI1 BNIP2 ATF2 RERG PCM1 PTN SLC25A6 PTGES IGF2R AMD1 EZR RBMX2 SORCS2 FAM234A NSMAF BAP1 CPNE1 GCFC2 HEBP2 STAC WDR82 SLC16A6 CYP51A1 SF3B2 LAMB3 EIF2S2 EGFR SYVN1 WASF1 FBXW2 MST1R GAA MIS18BP1 HOXB6 CSTF2T RXRA FAM81A PRDM4 PDIA4 TASOR ZNF420 BCAT1 ENAH ERAP1 PRPF4 AFDN PYGO1 ALKBH5 AIMP1 ANKRD28 EXO1 HNRNPLL GAREM1 PTTG1IP IPO11 TMEM161B UBE2E3 PEX14 TAP2 GRB2 DEDD MAF1 ZNF260 ABCC2 AP5M1 F11R QSOX1 BUB1 FAM219A PARP1 C19orf47 TMEM63A ALG3 MBOAT7 HDAC7 UCHL5 ADPRS SYAP1 TECR ISG20L2 TBL2 BCKDK CDKAL1 RCBTB1 DHCR24 IDUA TAF9 RBM18 RNF10 MYO5A SLMAP ZFYVE27 CCDC51 NEMP1 SQSTM1 TGFB3 ZNF311 PDLIM7 ITM2B ENOX1 PELI1 TXNDC5 TCF19 ZNF146 USP38 RASSF8 SLC43A3 LTAP1 UBE2O PIGQ ALPP NEU1 INPP5A ST7L PIGO TAPBPL SSH2 PPP2R5C WDTC1 SIAH2 EMP3 NRG1 DCUN1D5 G6PC3 RNF4 SLC29A2 PITPNC1 GGCX PPFIBP1 MED13L CCDC47 PPP1CC HTR1D SLC15A4 NCKAP1 CNNM3 KCTD6 GTF2H1 SELPLG MRPL51 EIF3L PAPOLA DERL2 PARPBP CDC42EP4 UBP1 ANAPC5 RFX7 ABHD4 YWHAH ATPAF2 ELF4 CCDC91 NR2F2 ANP32B ERLIN2 CTBP2 FBLN1 DYNC1H1 STAMBPL1 CFH PDZD11 ERRFI1 PIGS ALG8 TPM2 RPS2 OTUB1 ATG2B C6orf62 MAGI3 PRKCI FICD IER2 DOLK TET2 MEX3C CD44 ARF6 POLD3 PLOD1 HIPK2 CEP104 SOAT1 TRIM8 ENDOD1 TIMM21 CELSR1 SENP3 MRPS9 NAGLU WAPL NEK4 STRIP1 RCE1 MARS1 UBE2J2 RNF138 FOXJ3 TFE3 GALR2 UBE2D3 THAP1 CAMSAP2 CSPG4 AP1AR LMNB2 PLEKHA2 FBLN2 LAMB2 ZNF613 P3H4 SCMH1 SHB MFAP3 SLC25A19 COL12A1 DOCK9 SLC38A10 SEC61A1 HOMER1 NFE2L1 PIH1D1 SIPA1L1 DDI2 TOR1A EXOSC5 MCOLN1 MTMR4 CLCN2 PCSK9 RNF6 LRRC47 QRSL1 NOP53 STAG1 LSM10 OTUD4 WNT5A PAIP2 PKD1 NOTCH2 RNF19A CYP2R1 PPP1R13B PLA2G15 TTC13 ZNF652 ANKRD27 TNFRSF10B PODXL2 FAM199X RRAGB SEC14L1 ZSWIM6 UBL3 PRMT2 ARHGAP17 RAD23B FOXK1 UBR7 RALGAPB ENG NME7 HEXA ZFAND5 MAN2A1 TRIM44 ANO10 IAH1 ARFIP2 PSMD8 HCFC1 ALKBH3 HSPA5 PSMB5 TRAPPC6B EPS8 CLSTN3 P4HA2 PDPK1 EMC7 CD2BP2 SMPDL3B SPTAN1 TRIM37 ELK4 ZNF212 FYN SPTLC1 MAP2K7 KBTBD2 CSK PSMD2 SETBP1 GLRX TMEM101 PLXND1 PHF12 TIPARP REXO4 SUMF1 FHL1 NID1 CMTR2 CDC73 QSOX2 CHID1 CD320 CNNM4 PTDSS2 RIC1 EGFL8 EPHX1 TACC2 HPCAL1 MUC13 PIGU DOK4 SLC16A1 CLU GGA2 MARF1 SLC26A6 DMD NXT2 TP53BP1 TPBG C3orf62 COL4A2 PROS1 ZCCHC14 PLAGL2 IRF2BP1 PNMA1 HDGF LRP8 YJU2B NCOA3 HFE MIB1 PPP2R2D RAB5A CASC3 TXNDC11 ADGRG6 RNF121 SLC7A5 MYBL1 DUSP16 GJA1 PROSER1 MFF ACAT2 ECI1 DCLRE1A GALNT3 EPB41L4B CP IL10RB CCNY SAFB IFT54 PCMTD2 LNPEP TAF2 MAGT1 PRKAR2A NISCH VAC14 RNASET2 STXBP5 NOP56 ZRANB1 TMEM242 DHCR7 GNB1 OCRL STOM CHMP2B LMAN2L XRRA1 SIK3 NPLOC4 NARF YY1 ATG5 CCP110 SMAD5 CYRIB NFIA TTBK2 RPUSD4 FHL3 NSD1 ZHX1 CDCP1 APLP2 CES1 GDAP2 USP11 CLN5 MAP3K7 MAP2K5 SEMA4C NOTCH1 SLAIN2 GSKIP ZNF358 RBL1 NIPBL NSUN4 MOB1A COPS5 MAPDA ATRX MAU2 GNG12 PRDM15 TTC38 FOLR1 C8orf76 NADK2 YAF2 OBSCN SARAF ADAMTS1 ABLIM1 BCAP31 ZCCHC3 TATDN2 SLCO2A1 SEC11A ALG6 ARHGAP10 RPS26 LENG1 TRMT61B GBA1 SAV1 STK40 CSF2RA LRRC28 HMGCR IL15 CTCF RAB7A SLC7A1 STK17B RNF41 TBC1D14 TMX1 E2F7 PPP6R1 LIPM TRAM1 SEMA3B IPMK PDCL TRMT2A YTHDF1 MPHOSPH9 KDM6A TFRC SASH1 SERPINE1 ALG10 ARIH1 DMPK TWNK ATOSA AGAP3 C4BPB SLC7A2 NPC2 MKRN1 MACROH2A1 SNRNP35 SECTM1 ATP1B1 SLC38A9 RCOR1 TNFSF9 COL27A1 SPPL2B TMEM265 EPB41L4A EMC10 EFNA4 WASL MROH1 ATP5MK COL3A1 PPT1 PRKRA CHRNA5 PDIA3 GPN3 METTL2A TMEM109 MSL3 CRTAP DERL1 ARHGAP35 PGRMC2 OXA1L PHC2 RHBDF1 HLA-A ERGIC3 IFRD2 TBK1 SMIM30 CHIC2 TRPC4AP GNPTG UBE2H ABCC4 TFAP2A ARHGAP32 TM7SF3 ZNF518A RRP1 SLC25A51 TMEM160 YIPF3 EML5 IFT81 SLC7A6 RHOG RASSF3 GYS1 KCMF1 OSBPL3 CNN3 CTBS NCR3LG1 PHF20L1 P2RX4 LARP1 SORL1 WAC SNX30 KMT5B ITGA3 SUSD2 ZNF609 TMEM62 CNOT6 ARL5A DPH2 PPP6R2 PTTG1 ZC3H7B DAGLB SLITRK5 NFATC2IP RPN2 POT1 GCLM LMAN1 CEP78 RETREG3 MARCHF6 GOLGA5 DNHD1 CSTF2 NRIP1 ROCK2 SMG6 SESN3 ALYREF RFT1 PCGF5 ZNF324 LAMA3 FUT4 SMARCA5 SGO1 ITPK1 SAP30L LDLR SDC4 TCF20 CHD1 APMAP ETF1 LRIG2 WDR44 GPKOW TMEM243 GPAA1 ENTR1 OSMR RAB1B SLC22A5 TOR1B CAB39 TMEM97 PRKACA MSLN RUNDC1 TAB3 MBD1 BTD ZCRB1 BICC1 TNFRSF10A EEF2 CCDC80 ABCC5 CCNG1 ADPGK DEGS1 ALG10B MARCHF3 ZBTB21 PNPLA8 CD9 POU2F1 KIF1B SLC12A3 B4GALT2 TSHZ1 XRCC2 FUCA1 SHROOM2 YWHAQ SPATS2 COPS6 LRP1B SLC30A1 ELOVL1 NR3C1 MOGS SPR RHOBTB3 LRRC61 CLDN4 SLC9A8 BIRC2 ACP2 SLC12A6 CMIP B3GNT3 PBRM1 PARD3 PAWR DLG1 DCAF17 TULP4 FAM135A NCOA1 SEMA4F TP53I13 PLEKHA3 ZDHHC7 ING1 SEC24A ARHGEF12 GPSM2 SLCO3A1 PDE6D PSPH CCDC134 CERT1 TRA2B HSPG2 RAB22A BTBD1 SLC49A4 CCNI GLT8D1 IFI30 MBNL3 AGPAT4 RSRC1 CCDC88C DDRGK1 SLC35E1 SCPEP1 HOOK3 BCOR RAF1 USP10 TSG101 TMEM223 STRAP EXD2 HMGB2 IVNS1ABP MAP4K3 GMCL1 USP37 MSH3 PPP3CA ZNF174 COL18A1 HACD3 DNAJC21 LETMD1 SYPL1 MRPL22 ARHGAP12 ATRAID GRK5 PLXNB2 PLEKHO1 MCTP1 SELENOS GFOD2 RB1CC1 PPP4R3A SPIDR TXNDC15 MAN1B1 NLRP1 PRCP KIAA1549 ZCCHC9 LETM2 TMCO1 ZC3H12C NXF1 MOB4 WWP1 ADNP OSBPL10 SMURF2 AMZ2 RSPRY1 ADAM15 TBC1D13 ECT2 GNAS SNX1 SEL1L3 MFN2 METTL22 SLC61A1 DNAJC17 DCAF6 LPL ZNF804A HLA-E RBM42 SUN1 RNF44 TNKS2 LOX PBX3 ZBTB2 PLXNA3 MTF1 TRIR TMEM35B SLC5A6 CRK ERMP1 ATP1A1 TMEM161A GTF2A2 DDX23 PHOSPHO2 CKAP4 TBC1D22B PRKD3 STYK1 STIM1 MGST2 RAP2B GOLM1 AHI1 RARA UBE2G1 SPATS2L GOLPH3 HSPA13 UBE2D2 RPS6KA3 ALKBH7 OSBP2 PCBP4 RPL7A LARP4B LAMP2 YIPF4 MSL2 TRAPPC10 HMGXB4 SLC5A3 STT3B TEX264 CDYL MSL1 ANKIB1 ARL6 SKP2 RNF168 SLC35F6 ABL1 PSMC4 PIK3C2A ZBTB38 MTA2 RPP38 SNRPB MTDH ZFP36 TEDC1 ABCC10 PLPP2 BTBD2 PASD1 PIAS2 B4GALT7 LRP5 JAK2 MPRIP TBC1D4 ALG11 PRRC2A CTDSP2 BAG5 RWDD2B NES ABCC3 DELE1 CSNK1G3 GGT1 CHST3 RAB11FIP2 LRRC8B BRD8 RNF26 CEP19 HSD17B11 PDZD8 NEK1 L1CAM NGRN PDE8A ATF6 ASF1A UGGT2 APOL1 TRMT44 ZSCAN29 IFT57 P4HB FYRD1 GALNS FAR1 TMEM201 BICRAL GNA11 SLC9A1 SMC3 HIPK1 TMEM45B EDNRB CTSA BCAM POGLUT2 ADARB1 GRB10 KCNN4 ARHGAP29 ZNF623 NDUFB11 NAGPA UNK ZNF770 CRY1 TSC22D4 SLC25A12 RTN3 PLD3 BLTP3B ERAL1 ST7 RAB23 HAPSTR1 FZD2 PGD RUNX1 UBQLN1 SUMO1 PLBD2 SLC25A46 MTMR14 GPC1 GRK2 CCDC97 MFSD1 PAIP1 PRNP PROCR RNASEH2B TM9SF4 ARHGAP11A ACVR2A STING1 PCDH7 ARHGAP23 CD2AP UBE2R2 ABCC1 TMEM131 GLA PIGL TTC5 DPAGT1 FMNL2 DISP1 TMEM131L PTPN4 FBN2 PODXL B3GALT6 SLC6A6 MIMS1 RANBP9 ADGRE2 SLC25A38 MRPL42 DYNLL1 MORC2 ARHGAP18 NAA50 SGTB ILF3 FLVCR1 HLA-G ABCA2 KCTD3 GALNT2 DNAJB12 PANK1 GSK3B LBR DENND1A SMAD3 PTDSS1 DHRS13 RPL36A VGLL3 TPP1 WASF2 UBXN2A ZSCAN5A ZNF664 SGSH ELL2 NRP2 ZBED11 GRAMD1C IL17RB PLEC PTP4A2 POR DHRS7 CELSR2 FAF1 PIGK TCTN1 MEGF6 MX1 NLK ATF6B CCDC107 SBNO1 RLIM AASS PEX16 WDR5 SP3 PSAP USP4 STYX FAT1 UBN1 DNASE2 RAP1A KIAA0319 EEF1G XPOT BOD1 PBXIP1 SENP6 CNTNAP1 SESN1 IGSF8 CALM2 PRPS1 PTBP3 RALBP1 CUL3 SPDL1 PNPLA6 INVS MOAP1 NR2C2AP WLS IL17RA ATF1 LAPTM4A SPEN ATP6AP2 CELSR3 UBFD1 TTC17 MAPK8IP3 ADGRE5 DOCK10 ZYG11B NRCAM YAP1 CTSB HPS4 AP5Z1 HMBS NSD3 PGAP6 VASP ADIPOR2 MAPK6 ELMO3 COL4A5 BRF2 MAP3K3 CRELD2 RAB9A CHPF2 DNAAF2 SLC17A5 SERINC1 ALG2 CSNK1D COG2 SLC33A1 IKZF4 ATF4 ZKSCAN5 HIPK3 MRM3 TAF10 LAMC1 BMAL1 IKBIP MACO1 RMND5A RNF146 TSPAN6 CLSTN1 MBNL1 STK24 HLA-F DNAH7 MDM2 MDFIC SUSD1 RBIS MUC5AC HLA-C RALGPS2 CHN1 ASAH1 CTC1 OSBPL8 PGAP1 MIER2 C1S KLHDC3 COPG2 MYO10 GATA2 TMEM184A ZNF236 CDC42BPA TRIM26 SPIRE1 GPR108 RBSN SSR2 TMEM87B TMEM245 FCHSD2 FDFT1 SLC2A8 CRKL HECA TIAL1 FAM204A RASGRF2 GPS2 EBPL SDCCAG8 TAB2 TMX2 LSM11 SEC61A2 STK26 NRP1 ZFYVE9 FAM234B TAOK1 KIRREL1 ZNF148 IPO8 RDH11 RAB28 KIF5B APP NBR1 CCNB1IP1 AGA MAP2K1 TP53BP2 SGCB COL4A3 RNF144B RPN1 SYNGAP1 PAFAH1B1 SLC35B2 ATRN DTD2 CWC15 SERTAD3 MINPP1 LMAN2 ADAM17 SCARB1 FTSJ1 FKBP10 METTL4 HTRA1 HS6ST2 ZWINT ALG12 VPS54 ABHD17B GGA3 PTGFRN CD68 ABCD4 PPP4R3B AMFR HYCC1 LRP4 AMACR COL5A1 ARIH2 LRRFIP2 UGDH CYC1 AP4S1 USP25 ANKRD13C SALL4 PPP2R5E KAT14 RETSAT RTN2 LRP10 CHST12 UBE3C MICAL2 PUM2 DSG2 TMX3 PPTC7 FN3KRP HM13 DSP RUNX3 TGFBRAP1 ULK2 ARHGAP5 MTIF2 SLC4A11 ABCB1 DIAPH1 MRPS15 CLCF1 LOXL2 ALKBH8 SENP5 HINT3 FBXO45 IKZF5 TLE1 RNF8 GNPNAT1 HYOU1 ALG5 STT3A CLCN6 FST TLK1 FBH1 AKIRIN2 ITGB1BP1 MED26 ALPL GNAQ ZNF740 MAML1 RAB10 ZNF511 DYRK1A ZSCAN26 USP12 CD276 PTPRA CSNK1A1 COX11 COL4A6 MPDU1 EMC1 HERPUD1 GPBP1L1 CCSER1 SSR4 ZNF184 GLB1 TM4SF1 DPP7 TIGD2 PTPRU ERP44 RAVER1 GPBP1 SEMA4B KDM5C USP33 PKP3 TPMT TUBGCP3 SFXN1 MAPK9 LMBRD1 PLAGL1 EVI5 COL7A1 TEX30 XYLT2 NAAA TALDO1 SNX5 SLC9A6 DAXX JTB SQLE SLC19A1 RESF1 POFUT1 ELOVL5 CPEB2 CFD ADNP2 SCARB2 PPP4R2 UBE3B SLC75A1 PPP2R2B WWC2 ADM GID8 MSN SLC38A12 XBP1 TOP2B RNF139 FBXO21 MIS12 MAP3K2 TTLL4 FBXL3 EIF3F UBXN8 SMOC1 ZNF543 CBX1 CAB39L RAB27B TMED10 ADAMTSL4 TREX2 IRF2BP2 NACC2 USP40 BRD4 APBB2 SLK CTDSPL2 URI1 RNF14 FANCB PPP2CA ZZZ3 ABCA8 BMP2K IGFBP3 RANBP3 OCIAD1 STARD7 SUSD6 SLC25A17 SLC3A2 KIF14 CHPF PXDN BMERB1 TBC1D25 SLC1A4 UHRF2 SLC6A8 SOCS5 OSBPL11 CCDC50 MEF2D TUT4 TASOR2 CDIP1 PCSK6 ZNF579 SNRPG ATP13A1 MINDY2 TAF3 ATE1 CD55 USP46 DENND11 ITFG1 HEG1 GDF1 WNK1 TFDP2 ZNF134 PPP1R15B TM9SF2 CNOT1 HELZ PIK3CA NAA60 BPGM SMAD4 CNST PCNT PTPN11 USP53 MTERF2 BAK1 RAC1 DDOST POLQ LRRFIP1 MAPKAP1 SOCS4 ACBD6 RBBP8 ATXN3 USP7 SLC1A5 WIPI2 UBE3A RPS6KB1 CDCA5 NPC1 TIMP1 VTN ATAD5 DCAF16 GATAD2A NAA35 PPIB SLC2A6 AGFG1 PLTP STAM2 SETDB2 DDHD2 HSP90B1 VPS37A SELENOF KLHL29 ASAP1 PABIR2 RMDN3 HERPUD2 CLINT1 PPP2CB CEP63 XXYLT1 DVL3 CD109 GABRA3 SHOC2 TCP1 MYADM PPIG BTG1 TCTN3 COL24A1 GABPB1 DDX17 CORO1C ZMPSTE24 SPIN3 PIGB USP9X ZNF800 NUCB1 FRAS1 ASB7 MISO1 MTMR3 SLC12A9 CTSD RC3H2 EMP2 AFF4 KDELR1 GNS MRPL24 TSPYL1 CERS5 BACC1 SLC30A7 PGRMC1 GTF2I RAD17 CCDC117 TFPI NCSTN TENT4A PPP1R7 NUP50 PPAN DENND5B DBF4 MAP4K4 NGLY1 ANKRD13A P4HTM C5orf15 PELP1 GCLC IP6K1 PACRGL AKAP17A AVL9 CTSZ AGRN ABHD2 YKT6 UNC93B1 PRSS21 PIEZO1 NCOA6 SIAE GRN CYP4F11 CWC27 NUDT4 PPIP5K2 NTMT1 JADE1 ZHX3 RNF149 SRGAP1 SOS1 ZNF865 CDH13 CCDC88A LIPA WDR26 SLC27A2 SLC47A1 CHAMP1 PDCD2 MUC1 DPP8 MARCHF5 ABHD16A SHISAL1 MAP4K5 GTF2IRD1 PREP NPTN NCKAP5 XPO6 ERF MCAM BST2 SPIN1 PRELID1 LGMN CKLF CDK5 DR1 ZNF175 EPN1 SLC12A7 HNRNPC STK17A HPSE CDC42EP3 SLF2 ZNF561 FKBP9 DENND1B CST3 PTPN1 ECE1 SUMF2 PIK3CB PRKCSH GINM1 HLA-B THTPA CCNK RPS28 MSANTD2 ROCK1 MYO1E PIGY BLCAP TOR1AIP1 GADD45GIP1 CYLD CAPRIN2 C1GALT1C1 CREBBP ADAMTS5 MCTS1 FAF2 PABPC1 LAMB1 CHST14 TCF4 TMEM179B TPGS1 FRRS1 ESS2 LYRM1 C1R CDKL1 RPL17 PLXNA1 NMT1 PTPN23 ALG1 TM2D3 SPRED1 EOGT CYB5R1 ICE2 ERBIN LRRC8E ETAA1 CPSF2 TMBIM6 LUM PLPP5 ME1 PPP3CC PDIK1L SORT1 EPN2 MAN2B2 PEPD SCD GUSB GANAB LRPAP1 PSMB8 CIPC SIPA1L2 CYP2S1 MYNN MAP3K4 USP1 RITA1 TTLL5 HEXB IGFBP7 ITGA5 NCOR1 C3 DYM LGALS3BP MLLT10 SMC1A PPP2R5A PIP4K2A COPS7B SOCS6 VPS25 NBEAL1 DNM2 PPIE CCNYL1 ATP9A TEAD1 ZFP69B CPT1B ZMYM5 ZNF813 METTL9 MMP14 PABPN1 ZNF584 CHUK BCAP29 GPRC5A TGOLN2 IBTK ATP6V0A1 MYDGF KLF2 OGFRL1 TMEM52B MAP1LC3B DNAJC16 TUBE1 DESI1 ASNS ARPP19 FKBP11 EEF1D ESYT1 EIF1AX RBAK DGKE MID2 HENMT1 CILK1 RAB1A CDR2 PTGES2 DNAJA3 TSR2 INCENP PLXNB1 ASNSD1 TRAF6 LMO4 NEK7 RPL13A TAOK3 ZSWIM4 COL4A1 VCL SMARCD1 DOLPP1 SLC35A2 SIAH1 QKI MBTPS2 FOXM1 LAMP1 PIGT CDK8 TLR3 SLC46A1 CD274 B4GAT1 KLF12 TOMM34 OCIAD2 ZNF639 LAMC3 DICER1 CAPZA2 SYNGR2 RGMB RIPK2 AIG1 ZNG1E BROX MAPK1 PALS2 FRS2 ATG13 PPP1R2 NRM MICAL3 SEZ6L2 SRGAP2C MBNL2

Column: elife-95846-supp1.xlsx-TE_d_padj_0_05-Unnamed_1
Genes (1967): LETM2 PIGO GLB1 ATP5MK SMOC1 CKAP4 SLC16A1 EPB41L4A NAA50 TMEM62 TBL2 SUSD2 AKAP17A ERAP1 HOOK3 MSL1 PPP3CA GLT8D1 LUM CCDC47 CDCA5 ABHD4 MRPL22 PANK1 MTMR4 AHNAK PLXNA2 KIAA1549 MOGS RNF41 STRAP GRK5 NADK2 WWC2 PLEKHF2 HPSE CYLD CHST12 RALGPS2 SEC24A MT-ND6 COPS6 ZFP36 SERTAD3 NBR1 ZNG1E ADIPOR2 TMEM161B DEDD COL3A1 TMEM52B PABPC4L IRF2BP2 PLA2G15 HMGXB4 ATF2 CNTNAP1 SLC25A25 TEX264 TMEM87A MSANTD2 ALKBH3 CFAP97 ATF6B MINDY2 P3H4 UHRF2 POGLUT1 MOAP1 PPP1R2 CTBS NOMO1 MAU2 ABHD2 JAK2 DOK4 UBXN2A PELP1 IL17RA AKIRIN2 IFT57 MR1 SORL1 PODXL2 OCIAD2 DUSP16 PHOSPHO2 CHIC2 TBC1D13 FKBP10 RBL1 GPBP1L1 COL5A1 APLP2 TUBGCP3 BECN1 XPO6 SLC25A19 EFR3A TMEM179B SUMF2 MYDGF CLN5 ATF1 RANBP1 REEP4 CLSTN3 AASS SMPDL3B PSMB8 CLPTM1 SEC61A2 RAD23B PLEKHA3 TMEM245 TTC17 SNRNP35 NEU1 ATE1 DNAJC21 C1GALT1C1 TPMT RBBP8 GRAMD1C RAB22A PRKCI RBAK CNNM4 OTUB1 TRAPPC6B RANBP9 RPUSD4 CORO1C RUNX1 MBNL2 ZDHHC7 DDX23 CTSZ MUC2 DEGS1 EDNRB SORCS2 PPP2R5E EPN2 FAM204A RUNX3 MICAL3 GLG1 MSN SYVN1 IVNS1ABP HDGFL3 MAP3K3 SLC30A7 DEK CSTF2T AFF4 FCHSD2 APBB2 PRRC2A GABPB1 DERL1 PABPN1 GBA1 EEFSEC RWDD2B P2RX4 USP9X PRDM4 B3GNT3 CCNG1 ATP13A1 PCNT ZNF623 SHLD3 C1S AP1AR SLC33A1 LRRC28 BCAP31 LTAP1 PLPP5 FUT4 OSBPL3 SLC61A1 ALKBH5 TCF12 PRKCA SLC35F6 CNOT8 ZCCHC14 ENOX1 MARCHF6 MAPKAP1 GLRX DOLK SEL1L3 SMARCA5 OSBP2 TM9SF2 EEF1D LRRFIP2 YIPF4 DNAH7 SNX1 SOS1 PASD1 MYNN RBM42 TTLL4 RPS6KA3 TOR1AIP1 NRM NUDT4 TIGD2 AFTPH MAN1B1 TMEM87B IER2 HEBP2 CEP104 EIF5B PRRC2B SEC11A C6orf62 POGLUT2 NSUN4 ABCB1 GRB10 CTSD UBE2J2 CD55 PABIR2 CBX1 TRMT2A TMEM243 MED13 CCNK TULP4 ARHGAP11A LGMN LIPA CARNMT1 MCAM DYNLL1 ROCK1 MRPL42 USP38 PRSS21 MCOLN1 USP37 USP7 BICC1 LRRC8B CCNI DESI1 PIP5K1A CD276 TRAPPC10 RNF4 MSH3 ZNF664 SQSTM1 FOXJ3 NMT1 SMAD4 UBE2D3 CYC1 RBMX2 RDH11 PPAN NXT2 ALG6 TENT4A ABCA8 KLF2 MINPP1 HLA-A ANP32B BRD4 BTD TRAK2 CD320 CCDC107 CDC42BPA MAP4K4 LAPTM4A GPR107 ABCD4 PAK1 SFT2D3 SLC16A6 C3 MAP3K4 TMEM45B CRY1 NGRN DCLK2 HINT3 RAB1A MDM2 SLC35A2 AMZ2 TBP SOCS4 VTN C1R NDUFB11 RUNDC1 YY2 GOLGA5 HPCAL1 CYP51A1 PSPH ZNF420 FXYD5 SLC25A17 QSOX2 LARP4B ZNF813 TLE1 NPC2 TWNK RPN2 STAC NRG1 SGCB CGGBP1 PRCP TASOR2 TM4SF1 DNAJA3 PSMD2 SLC35E1 MLLT10 GPN3 PXDN ANKRD27 ZNF613 DGKE ADPGK SARAF EGFL8 SMC1A FAM234B BPGM SLC5A3 UBP1 MTIF2 B4GAT1 CLCF1 ATP1A1 CREG1 NSD3 BNIP2 LIPM TLR3 TNKS2 ADAM17 ZNF770 RPN1 MEGF6 TMCO1 L1CAM CUL5 SLC39A10 CST3 SECTM1 MTA2 TMEM97 ARHGAP18 DYRK1A UBN1 HIPK2 PNPLA6 CFH FHL3 DAXX TSHZ1 ITFG1 PKP3 RETSAT ZBED11 NOP56 NES TSKU GID8 TBC1D14 PRPF4 DPAGT1 USP4 RAB5A ALKBH7 SLC75A1 CERS5 FMNL2 PTGFRN RNF139 TBK1 CKLF PCMTD2 GPSM2 TANGO2 P4HB VPS25 G2E3 CFD WDR5 TIPARP PDZD11 ABHD17B SLC26A11 UBE3B RAB21 SELENOI BAP1 PCM1 POLR2F SLC27A4 TFPT HOMER1 LRRC8E PEX14 PSAP USP25 MARCHF3 DELE1 P4HTM AMD1 TECR NUCB1 LRRC61 IBTK GNB1 CCDC51 ALG12 TCF20 SERINC1 GYS1 NCLN CDKL1 HPS4 MIOS SLC7A1 C5orf24 NR2C2AP FST ALG5 PLXNB2 AGAP3 METTL6 KMT5B ROCK2 TFPI CAB39 SHOC2 GADD45GIP1 TAB2 NCSTN MPRIP NOMO2 HBS1L SLCO2A1 SHISAL1 FHL1 SUPT20H XRCC2 TAP2 MAPDA SUSD6 ABL1 SYNGR2 UBE2O ARFGAP2 SNX5 POR ZWINT B4GALT7 MTMR3 SEMA3B NAA60 CSK CTBP2 MIS18BP1 LIPH RMND5A PEPD EIF3F GCLM HLA-E PHC2 PACRGL CELSR3 CELSR2 KAT5 SLC7A2 SLC49A4 EXD2 PYGO1 HOXB6 RAB6A MSL2 CD68 ANO10 FAM199X GGT1 TPGS1 YWHAQ INPP4A MAML1 GNPNAT1 RPS6KB1 FAT1 MORC2 EIF3L ZCCHC9 MACO1 RAD23A PPP2R5A ARFIP2 ING1 MYO1E LMAN2L SIRT3 TM2D3 ATOSA CCDC88A PLOD3 SETD7 PRKAR2A COL27A1 LAMP2 TBPL1 BLCAP CTCF ITGB1BP1 CYP4F11 VCL PTPN4 PLXNB1 CTSC LOXL2 ENPP1 PIGG TRIM37 CCDC117 MBD1 MBTPS2 USP40 UNC93B1 RPGR CERT1 PRKD3 DNHD1 EMC10 SNRPB DOCK10 RNF168 TBL1XR1 PPP2R5C LAMA5 RRBP1 SPTLC1 HFE EMC1 ATP5F1B CES1 DEPDC1 SMIM30 IAH1 SLC3A2 EIF2S2 NRP1 IGBP1 BRD7 PGAP6 COL4A5 ATF6 FYN SELENOS CLCN2 PRMT2 HCFC1 LETMD1 DYNC1H1 MBNL1 CIPC ATG2B UGGT2 NEK4 TOMM34 NLRP1 EBPL ATP1B1 PIGT OSBPL11 PDIK1L SLC25A46 SETDB2 EGLN1 IPMK LBR NAA35 COG2 ANKIB1 ZKSCAN5 NCR3LG1 JTB STRIP1 ECT2 SIAE WDR82 RPL13A GGCX ECE1 ABHD16A ADGRG6 MARK3 EXOSC5 PTN GFOD2 ATG5 KDM5C ERMP1 NFE2L1 TP53BP1 STYX AGPAT4 PHYH BSG DHRS7 WDR44 CYB5R1 HIRA CD2AP RAB27B LRP1B FBXW2 SCPEP1 TMEM201 USP12 PPP4R2 PPP6R1 RNF19A PDZD8 RHBDF1 CAMSAP2 LYRM1 IKZF4 PITPNC1 RAB23 OSBPL10 RAD17 PPP1R21 CDK8 DVL3 UNK PCSK6 PVR ABCC1 SENP6 KIF14 AGA PDIA6 MRPS11 SNX8 STAG1 MARK2 DHX32 IKBIP MISO1 POT1 EVI5 LENG1 ESCO1 SLC5A6 GNPTG BICRAL ERRFI1 TM9SF4 CRKL EPHX1 DENND1A SIN3B ACAT2 PPP1CC CSNK1A1 TMEM242 DDX17 GNAL ERF SLC9A8 ZNF174 TFAP2A PPP2R2D NBEAL1 XYLT2 LMNB2 SLC2A8 PAIP2 TSLIG3C TIMP1 TATDN2 HNRNPC SYAP1 SLC25A51 SLC15A4 MRPS15 KDELR1 RHOBTB3 MCTS1 RESF1 CDC42EP4 CYRIB ANAPC5 TCF4 CELSR1 RBIS PTP4A2 RASSF3 RBSN FBXO21 COL12A1 CALM2 SPIRE1 SLC26A6 APP MESD HEXA DOLPP1 ST7L FBXL3 ITGA3 SASH1 ACBD6 RCBTB1 PIGK GALNT3 TP53BP2 TMEM126A SAV1 RALBP1 EOGT AVL9 LSR B3GALT6 TP53I13 CHRNA5 CCDC91 MEF2D TFRC UBE3A FAM91A1 GAA METTL16 ILF3 CYP2S1 ZNF358 VAC14 CASC3 EEF1G TMEM160 SIX2 CCDC134 LIN54 FEM1B KCNN4 UBAP1 UGDH PTPRJ ESS2 SLCO3A1 PNMA1 CSNK1G3 MIER2 PROS1 GABRA3 SH3D19 SHROOM2 RAP2B SLC12A3 COX11 ADAMTSL4 STK40 RRP1 SPATS2L SEL1L P3H1 EML5 ANKRD28 ZFAND5 GJA1 UBR7 FAM219A ALG8 ECI1 SYPL1 FBN2 SRPRB RAC1 GOLM1 BRD1 TAOK1 INCENP ZNF311 AGAP1 RC3H2 GDAP2 SLC17A5 FAF1 CREBBP CD151 TUBE1 TMEM35B ODC1 MIB1 EIF2AK1 ASNS CBX4 CPNE1 GOLPH3 BCOR BET1 MAP4K3 SIM2 MAGI3 CWC27 LRP4 BACC1 TMED9 WDTC1 DCUN1D5 COL4A2 SLC43A3 SPAG7 ZMYM5 POLD3 MIA3 UBL3 PAWR GRN COL18A1 POM121 SLC1A5 NCKAP1 UBQLN1 NCOA1 TMEM161A SRPRA LRIG2 GTF2I SAFB CWC15 LMBRD1 TXLNA HSP90B1 DCLRE1A CNOT6 KIF5B COPS5 ZSCAN29 MDFIC BMAL1 MAP3K2 DNAJC16 MID2 ERBIN CNOT7 BBX PTTG1 MPDU1 PKP4 RGMB TNFRSF10A ZBTB38 DNASE2 POU2F1 PELI1 DDIAS PGRMC1 PTPN12 DYM RAB11FIP2 GDF1 MAP7 TRPC4AP DHCR24 WNT5A TM7SF3 PPP2CB VASP CDK12 IL10RB GPRC5A IGSF8 PROSER1 SLC38A2 CDCP1 SPIN1 MBOAT7 ATF4 CNOT1 MUC16 CCNYL1 SDF2L1 ZNF639 TBC1D4 SPEN CDK5 ALG10B PUS1 PUM2 CDR2 ZNF146 PCGF5 ZNF579 ERGIC3 C8orf76 MTDH CMTR2 TRIM26 ATAD5 RAB7A YKT6 HAPSTR1 TTC38 MACROH2A1 PTPRA COL4A1 MAPK9 ARF6 MX1 LGALS3BP NXF1 AGRN DPP7 IP6K1 CSRNP2 MIMS1 GMCL1 ASF1A GNAQ ARPP19 SYNJ2 SETBP1 GPAA1 HERPUD1 DAGLB PLK4 LRP8 IL17RB TMEM109 POFUT1 ACTR2 IFT81 ADGRE2 RPS3 PHF10 SLC4A11 STK24 ATXN3 MTMR14 FYRD1 NIPBL LMF2 SLC38A12 TMEM59 KCTD3 MT-CO2 SLC46A1 YTHDF1 PTPN1 PIK3CB TFE3 MGST2 APOL1 LMAN2 NUP50 MFF KLHL29 WWP1 TTBK2 ETAA1 EXO1 SKP2 AIMP1 TSR2 BOD1 PAPOLA GM2A MUC5AC PLAGL1 ZCRB1 MARS1 TMEM265 TPP1 RNF14 RNASET2 TXNDC15 TAPBPL TSPYL1 UPP1 GUSB TALDO1 CUL3 NUP210 BMP2K HMGB2 ZNF236 TMEM184A PTDSS2 SPPL2B SLC12A6 SCD POLQ TMEM131L DHCR7 OGFRL1 ARHGEF12 RAB1B TSPAN6 SLC25A12 PABPC1 CAPZA2 URI1 QKI BCKDK RPL7A MAPK1 TRAPPC8 ASB7 AKAP10 RPP38 MAP3K7 CNN3 PHF12 TEDC1 XRRA1 USP53 PLBD2 ZC3H12C MSI2 NCOA6 SERINC3 PNPLA8 DNM2 KAT6A ELOVL5 JADE1 KCNK5 MROH1 TOR1A FRAS1 NEK1 ZBTB21 INVS SGSH MSL3 LRRC47 RASGRF2 SIK3 PSMD8 NR3C1 SGO1 PLXNA3 PARPBP BTG1 ZBTB2 CLINT1 RNF6 PPP3CC NEMP1 TFDP2 XBP1 CHPF2 CP CAB39L PPP4R3B IKZF5 ALG10 DHRS13 RXRA PRELID1 MFSD1 LMO4 PBRM1 HERPUD2 TMPPE FBXO45 SALL4 MED26 UBE2D2 MKRN1 CEP85L RNF26 SLC25A6 RPS26 HELZ MAP4K5 CUL1 ARL6 PSMB5 RLIM HENMT1 PIGL ZNF134 CSNK2A2 ATP1B3 RPL36A SHB PRPS1 HEXB SLC38A10 ARHGAP32 METTL22 PEX16 ME1 TOGARAM1 CLU KAT14 ZNF800 CRTAP ULK2 NRCAM SLC6A6 F11R FANCB FAM220A TAF9 CHPF SLC52A2 SCCPDH IRF2BP1 SLC12A7 MTF2 PGRMC2 TGFBRAP1 PTGES GGA2 WAC ABLIM1 EPB41L4B FBN1 SELENOF ACVR2A FAR1 MKNK1 LPL ATP2A2 RNF121 NHLRC3 ATP9A FOXK1 FAM135A ZCCHC3 PLXNA1 PPT1 MARF1 PLXND1 MST1R ADAMTS5 STAM2 MCTP1 NAGPA PIK3CA RASSF8 EEF2 TXNDC5 SLC9A1 GLA MARCHF8 PLD3 NAAA CMIP STIM1 PODXL DICER1 CEP55 CLCN6 EMP3 MAST2 CHST3 ITM2B CPT1B LYPD3 PAFAH1B1 ITPK1 SRGAP2C MED13L GPR108 SMC3 PRDM15 ZNF865 TMBIM6 PREP PLPP2 ALG1 ADAM15 MAP2K5 PCYOX1 ZC3H7B TIAL1 ADPRS NOP53 FBXO43 FTSJ1 TMEM43 PDLIM7 PPM1A PPP1R13B DENND11 NPLOC4 VGLL3 RB1CC1 MPHOSPH9 TAF3 SORT1 METTL2A NPTN LARP1 TGOLN2 SUMF1 SPIDR TOR1B MRPS9 TMED10 TAF10 TGFBI TRAF6 ENG SLF2 MAN2B2 MOB1A SLC12A9 PDCD6 HHIPL2 METTL4 UBE2Q1 PKD1 RCOR1 CLSTN1 SELPLG FDFT1 PIP4K2A BUB1 LYN RSPRY1 SSR4 DR1 ARL5A MAGI1 KMT5A PARP1 TUT4 SESN1 GGA3 LRP5 IGFBP7 FZD2 SLPI NAGLU ELOVL1 ZHX3 PLOD1 RETREG3 MOB4 SAT1 ABCA2 MRPL24 PPP4R3A HSPG2 TBC1D22B SOAT1 PPIE PTPN11 OS9 NTMT1 ELF4 PGAP1 COL4A4 SOCS5 CILK1 ZNF518A BMP1 SLC2A6 ESYT1 SLC38A5 TASOR KBTBD2 PTBP3 ANKRD13A YAP1 EPS8 ZNF584 COPG2 SLC7A6 ERAL1 GTF2IRD1 CYP2R1 CDH13 GATA2 SDCCAG8 DDRGK1 BRF2 DOCK9 CYBA LAMC1 USP1 SIPA1L2 TMEM131 MTF1 ATRX STAMBPL1 OCIAD1 SF3B2 SUMO1 ZHX1 TCP1 PARD3 GNA11 SPDL1 MTERF2 ADNP LAMB1 GRB2 FRRS1 POLR3E ATRN ATPAF2 MAN2A2 RIPK2 RARA SYNGAP1 ARHGAP29 FICD GPC1 SESN3 KIF3B TAOK3 IGFBP3 PPIP5K2 WASL OSBPL8 RNF144B TGFB3 LSM10 GPBP1 ALG2 PIGQ E2F7 RFX7 BMERB1 ANAPC13 CTC1 HYCC1 DGCR2 CCDC50 ALKBH8 CEP78 DYRK2 SLMAP PPP6R2 ARHGAP5 RERG ATP6AP2 C5orf15 PRKACA STXBP5 RIC1 EPC2 ARHGAP17 LRP10 TET2 USP11 GDF15 SOCS6 COL4A6 APMAP DENND1B CTSA CHID1 LAMB2 CCDC97 BAK1 PRKCSH SLC22A5 P4HA2 DAG1 MIS12 ALG3 SLC9A6 LATS1 EGFR UBE2R2 USP10 SEC14L1 NISCH FOXF2 ZZZ3 CHN1 CHST11 TAPBP RPS2 NCOA3 COL24A1 FOXM1 MRPL51 KCMF1 NEO1 DDHD2 MAP2K1 SLC30A1 PIGS KDM6A ARHGAP23 GINM1 HDAC7 PDIA5 TPBG MUC1 DERL2 AHI1 CCNY PILRB OBSCN MEX3C TREX2 GNS PLTP TPM2 SENP5 CHAMP1 CPEB2 RAB28 TACC2 NSD1 STT3A UBE2G1 ENAH WDR26 MSLN ATG13 MMP14 QRSL1 C19orf47 GPS2 ADM PPP1R15A ERP29 BCAP29 YJU2B ZNF175 TCTN3 HDGF SSH2 RNF146 PIH1D1 WWC1 PDCL ZFYVE9 AVPI1 FKBP11 STING1 RCN1 IPO11 SEC61A1 CANX PGBD1 ZNF543 WASF1 THTPA INPP5A CTDSP2 RAB10 SLC27A2 PDE6D TMEM132A SQLE TRIM8 TTC5 RMDN3 TAPT1 ENTR1 TMEM223 RTN3 PLEC TLK1 DCAF17 SLC2A1 GALNS IFT54 OTUD4 CTSB RNF8 SEZ6L2 TOP2B GSKIP RPL17 NME7 SLITRK5 PDCD2 DNAJB12 RPL11 CCDC80 NACC2 AFDN HEG1 CRADD HIF1AN LEMD3 CDC73 FAM81A PCSK9 CHST14 STYK1 PIEZO1 TEAD1 PPTC7 SUSD1 ALPP PRNP MAN2B1 PBX3 ABCC3 ZFP69B CCSER1 MAP3K20 SFXN1 ETF1 ICE2 GANAB HTR1D CLGN OSMR DPP8 MARCHF5 SDC4 NARF CSTF2 TBC1D25 THAP1 SLK SMARCD1 TSC22D4 CYP39A1 UBE3C IDUA SPR C4BPB ISG20L2 SMURF2 TRMT44 TNFSF9 BTBD2 ERLIN2 NFKB1 GALR2 SIPA1L1 PLAGL2 ATP6V0A1 ZNF511 ZNF260 CDKAL1 ZDHHC24 B4GALT2 PIAS2 BROX DCAF16 AP5Z1 PTPN23 TTC13 HLA-F RNASEH2B ZNF184 MYO10 CD2BP2 SLC7A5 UBE2H NARS2 NLK DSP BRD8 CPD TCTN1 ADGRE5 TRMT61B UBE2E3 ARHGAP35 CSF2RA ZYG11B SIAH1 ELMO3 RPS28 PDE8A PGD HSD17B11 ABCF3 TRIM44 MANBA QARS1 MYBL1 GAREM1 ELL2 ZFYVE27 CCP110 MAEA EXT2 FBH1 MGST3 GTF2A2 CDIP1 KIAA0319 IFI30 SGTB WNK1 MICAL2 RABAC1 FBLN1 WASF2 RHOG CCDC88C AP5M1 STOM SCARB2 MAGT1 DMD DDI2 FAM234A SLC1A4 SLC22A4 SNX30 CHD1 RALGAPB CEP19 REXO4 ABCC5 TEX30 WIPI2 EMP2 SP3 SEMA4F CD109 GRIPAP1 SMAD3 BTBD1 LAMA3 VPS54 SLC35A1 AP4S1 RBM18 LAMC3 PDPK1 PPP1R7 ZNF324 EMC3 STK26 TIMM23 SIAH2 ATRAID ST7 ABCC2 B4GALT1 HACD3 BST2 SCARB1 HSPA5 TTLL5 HMBS OXA1L ZNF609 C3orf62 LRRFIP1 SLC60A2 LOX MUC13 LMAN1 AIG1 HECA ZNF148 JOSD1 SLC35B2 ANKRD42 RAB9A COPS7B SEMA4B TXNDC11 FUCA1 CRK PPFIBP1 STT3B SLC29A1 MAP1LC3B KCTD6 TRA2B COL7A1 PLEKHO1 DBF4 ZSWIM6 LAMB3 NRP2 TMEM101 CNST MYADM SETDB1 ASNSD1 KDM1B STARD7 PPP3CB FAF2 UBE2E1 TMEM63A ZNF804A RAP1A PDIA4 ENDOD1 GNG12 FKBP9 GPKOW PCDH7 ITGA5 VPS37A ZNF212 EMC7 SPTAN1 CCNB1IP1 DTD2 STK17B BCR TNFRSF10B DPH2 PERP ANKRD13C ARHGAP12 HIPK1 WAPL KLHDC3 LEMD2 TMX3 PIGU ZNF860 GCFC2 MBNL3 GNAS DMPK GTF2H1 TBL1X UCHL5 MAN2A1 PLEKHA2 ALG11 NID1 MRM3 XXYLT1 NEK7 UBXN8 HIPK3 DDOST ZNF652 CHUK HM13 PTPRU KIRREL1 QSOX1 TBC1D16 SLC19A1 PPP5C RNF10 LSM11 SLC6A8 LRPAP1 ZSCAN5A CD44 TRIR ZNF561 DIAPH1 EPN1 PIGB PPIG ERP44 CDYL DCAF6 EXOC5 CD274 MAPK6 HS6ST2 DSG2 CSPG4 FOLR1 SERPINE1 SUN1 ARHGAP10 BCL9L FBLN2 RNF44 YIPF3 CD9 NFIA SLC38A9 SNRPG EZR METTL9 YY1 FRS2 NOTCH1 MAF1 HNRNPLL RNF149 SLC25A38 TMX1 ADNP2 CDK17 PPIB PIK3C2A PHF20L1 PTTG1IP DLG1 RAF1 MYO5A RANBP3 COL4A3 PSMC4 NGLY1 TAF2 NCOR1 IL15 IPO8 EIF1AX IFRD2 SIL1 RAVER1 CAPRIN2 ABCC4 ZSWIM4 CRELD2 IGF2R NR2F2 NCKAP5 FLVCR1 FITM2 PRKRA SENP3 ZRANB1 GSK3B YWHAH ATP6AP1 ASAP1 SPATS2 RSRC1 WLS SCMH1 MFN2 TAP1 G6PC3 AGFG1 RNF138 EFNA4 MAPK8IP3 BIRC2 SLC47A1 CNNM1 USP33 AMFR GCLC DENND5B TRAM1 PTDSS1 PBXIP1 PCBP4 YAF2 LNPEP PPP2CA RFT1 TMX2 PPP2R2B HYOU1 CSNK1D STK17A XPOT SLC29A2 NPC1 SSR2 PTGES2 TSG101 BCAT1 ACP2 HLA-C ADARB1 HLA-B RRAGB NFATC2IP CTDSPL2 PAIP1 TAB3 AMACR PDIA3 EIF4G2 CHMP2B SMG6 ALYREF SMAD5 SLAIN2 MFAP3 SAP30L SPRED1 ARIH1 ZNF740 PIGY BLTP3B HLA-G CEP63 FN3KRP ZMPSTE24 UGGT1 NPNT SPIN3 SBNO1 DNAJC17 CDS2 MAP2K7 DNAAF2 GALNT2 RTN2 PPP1R15B KLF12 PLA2G3 BAG5 PROCR CBX5 CCNA2 CLDN4 DISP1 SEMA4C OCRL ALPL HTRA1 TIMM21 ADAMTS1 CNNM3 CDC42EP3 SRGAP1 LDLR KIF1B GRK2 ELK4 LAMP1 POMT1 ZSCAN26 USP46 ABCC10 KATNBL1 NOTCH2 GATAD2A CPSF2 BCAM RCE1 HMGCR NCK1 TCF19 CNOT9 NRIP1 ASAH1 ARIH2 NSMAF UBFD1 DESI2 RITA1 HSPA13
